Paper: PMC8008564
Source: Rummagene, which extracts columns of genes from supplementary tables. Genes are given as human symbols even where the study used another organism, and not in the table's order.

Column: 40104_2021_Article_571.nxml--Variables
Caption: the changed parameters considered in this study. Significant correlations observed are shown in Table **2**  Spearman correlation between the differential microbial species and changed measure parametersSOD2GPX1GPX3PRDX1TXNNRF2HSF3CLDN1OCLNMUC2IL4AcetateTotal VFA
Genes (9): GPX1, SOD2, OCLN, IL4, GPX3, PRDX1, MUC2, CLDN1, TXN

Column: 40104_2021_571_MOESM1_ESM.docx-1-Gene
Caption: K1, B1, B2, and niacin and minerals (Ca, K, Mg, Se, and Zn) [9] (**Table S1**)  Additional file 1: Table S1. Nutrient composition of dried plum. Table S2. Primers used to 838 quantify the expression of the genes by qPCR. Fig. S1. Experimental design
Genes (11): GPX1, HSPA1A, GPX3, TXN, IL4, MUC2, SOD1, OCLN, PRDX1, HSF1, SOD2
